Gene lists read by software from the paper's tables and supplementary files (Rummagene). Names were converted to human gene symbols, whatever the organism studied; row order is not kept.

Genes (1711): A2M, AAR2, AARS2, AATF, ABCE1, ABCF1, ABCF2, ACAT1, ACIN1, ACOT9, ACP3, ACTA1, ACTB, ACTL6A, ACTN4, ACTR2, ACTR3, ACTR6, ADAR, ADH5, ADK, ADNP, AFG3L2, AGK, AGRN, AHCTF1, AHCY, AHNAK, AHSG, AIFM1, AIMP1, AK2, AK3, AKAP8, AKAP8L, ALB, ALDH18A1, ALDH1B1, ALDH1L2, ALDH2, ALDH3A2, ALDH5A1, ALDH7A1, ALDOA, ALDOB, ALDOC, ALYREF, AMY1A, ANAPC1, ANAPC4, ANAPC7, ANP32B, ANXA1, ANXA2, ANXA4, ANXA7, AP2B1, APEX1, APOBEC3D, APRT, AQR, ARCN1, ARF3, ARF4, ARG1, ARGLU1, ARHGDIA, ARID2, ARIH1, ARL6IP4, ARMCX3, ARPC1A, ARPC4, ARPC5, ARRB2, ASPRV1, ATAD3A, ATAD3B, ATF7IP, ATP12A, ATP1A1, ATP1B3, ATP2A2, ATP2B1, ATP5F1A, ATP5F1B, ATP5F1C, ATP5F1D, ATP5ME, ATP5MF-PTCD1, ATP5MG, ATP5PB, ATP5PF, ATP6V1A, ATP6V1F, ATP6V1H, ATRX, ATXN10, AZGP1, BACC1, BAG2, BAG3, BANF1, BAZ1A, BAZ1B, BAZ2A, BCAM, BCAS2, BCL2L2, BCLAF1, BCOR, BCORL1, BDH2, BFSP2, BLMH, BMI1, BMS1, BOLA2, BOP1, BPTF, BRD2, BRD4, BRIX1, BRPF1, BSG, BTF3, BTF3L4, BUB3, BYSL, BZW1, C11orf98, C1QBP, C9orf78, CACYBP, CAD, CADM1, CADM4, CALD1, CALM2, CALML3, CALML5, CALR, CALU, CAND1, CAND2, CANX, CAP1, CAPN1, CAPZA1, CAPZA2, CAPZB, CARHSP1, CASP14, CAT, CBX1, CBX2, CBX3, CBX4, CBX5, CBX6, CBX7, CBX8, CCAR2, CCDC12, CCDC137, CCDC47, CCDC8, CCDC88A, CCN2, CCT2, CCT3, CCT4, CCT5, CCT7, CCT8, CD2BP2, CDC16, CDC23, CDC26, CDC27, CDC40, CDC42, CDC42EP1, CDC45, CDC5L, CDC7, CDC73, CDCA5, CDCA7L, CDH2, CDIPT, CDK1, CDK11B, CDK2, CDK5, CDK5RAP1, CDK7, CDKAL1, CDKN2A, CDSN, CEBPZ, CECR2, CEL, CELA3B, CENPB, CENPV, CEP170, CEPT1, CFL1, CHAF1A, CHAF1B, CHAMP1, CHCHD3, CHCHD4, CHD1, CHD1L, CHD2, CHD4, CHD5, CHD7, CHERP, CHLSN, CHMP4B, CHORDC1, CHP1, CHTOP, CIAO2B, CIRBP, CKAP5, CLGN, CLIC1, CLIC3, CLPB, CLPX, CLTC, CMAS, CMPK1, CNDP2, CNIH4, CNP, COA3, COL1A1, COPA, COPB1, COPB2, COPE, COPZ1, COQ8A, COQ8B, COTL1, COX4I1, COX6C, COXFA4, CPA1, CPA4, CPNE1, CPOX, CPSF1, CPSF2, CPSF3, CPSF4, CPSF6, CPSF7, CPT1A, CPVL, CREB1, CRKL, CRNKL1, CRNN, CRYAB, CSDE1, CSE1L, CSN1S1, CSN2, CSNK2A1, CSNK2A2, CSNK2B, CSRP1, CST1, CST6, CSTA, CTBP1, CTBP2, CTDSPL2, CTNNA1, CTNNBL1, CTNND1, CTR9, CTRC, CTSA, CTSC, CTSD, CTSV, CTTN, CUL7, CUTA, CWC15, CWC22, CYC1, DAP3, DARS1, DARS2, DAXX, DBI, DBN1, DBT, DCAF1, DCAF7, DCAKD, DCD, DCTN2, DCUN1D5, DCXR, DDA1, DDB1, DDOST, DDX1, DDX10, DDX17, DDX18, DDX20, DDX21, DDX23, DDX24, DDX27, DDX39A, DDX3X, DDX41, DDX46, DDX47, DDX49, DDX5, DDX50, DDX51, DDX52, DDX54, DDX56, DECR1, DEK, DENR, DHCR24, DHCR7, DHRS7B, DHX15, DHX16, DHX30, DHX37, DHX8, DHX9, DICER1, DIMT1, DIS3, DKC1, DLAT, DLST, DMAP1, DMBT1, DMKN, DNAJA1, DNAJA2, DNAJA3, DNAJB11, DNAJB12, DNAJB6, DNAJC16, DNAJC9, DNM3, DNMT3A, DNTTIP2, DOCK7, DPF2, DPM1, DPY30, DR1, DRG1, DSC1, DSC2, DSC3, DSG1, DSG2, DSP, DSTN, DUSP11, DYNC1H1, DYNC1I2, DYNLL1, EBNA1BP2, ECM1, EED, EEF1A2, EEF1B2, EEF1D, EEF1G, EEF2, EFHD2, EFTUD2, EHMT1, EHMT2, EIF1, EIF1AY, EIF2S1, EIF2S2, EIF2S3, EIF3G, EIF3I, EIF3J, EIF4A1, EIF4A3, EIF5A, EIF6, ELAVL1, ELOB, ELOC, ELP1, EMD, EMILIN1, ENO1, ENO3, ENPP5, EPB41L3, EPB41L5, EPPK1, EPRS1, ERAL1, ERCC2, ERCC6L, ERH, ERI3, ERLIN2, ERO1A, ERO1B, ERP29, ESF1, ESRRA, ESYT2, ETFA, ETFB, EVPL, EXOC1, EXOC4, EXOC5, EXOSC10, EXOSC2, EXOSC6, EXOSC7, EZH2, FABP3, FABP5, FADS2, FAF2, FAHD2A, FAM120A, FAM133B, FANCD2, FANCI, FAR1, FARSA, FASN, FASTKD2, FASTKD4, FASTKD5, FAU, FBL, FBLN7, FBRS, FDFT1, FECH, FEN1, FHL1, FIP1L1, FKBP2, FKBP3, FKBP8, FLG, FLG2, FLNA, FLNB, FOXP1, FOXRED1, FRG1, FTH1, FTSJ3, FUBP3, FUS, FYTTD1, GANAB, GAPDH, GAR1, GART, GAS2, GATAD2A, GATAD2B, GBA1, GCAT, GCDH, GCN1, GDI2, GEMIN4, GFM1, GGCT, GGH, GID8, GIPC1, GLRX, GLUD1, GLUL, GLYR1, GMFB, GMPS, GNAI2, GNAI3, GNAS, GNL2, GNL3, GNL3L, GNPNAT1, GNS, GP2, GPATCH4, GPD1L, GPI, GRB2, GRN, GSN, GSTO1, GSTP1, GTF2I, GTF3C1, GTF3C2, GTF3C3, GTF3C4, GTF3C5, GTPBP4, GZF1, H1-0, H1-10, H1-3, H2AC18, H2AC21, H2AC25, H2AZ1, H2BC18, H3C15, H4C1, HACD3, HADHA, HADHB, HAL, HARS1, HAT1, HAUS6, HAUS8, HAX1, HBA1, HBB, HBD, HBG1, HDAC1, HDAC2, HDGF, HDGFL2, HDGFL3, HDHD5, HDLBP, HEATR1, HELLS, HIC2, HIGD2A, HINT1, HK2, HLA-C, HLTF, HM13, HMG20A, HMGA1, HMGB1, HMGXB4, HMOX1, HNRNPA0, HNRNPA1, HNRNPA2B1, HNRNPA3, HNRNPAB, HNRNPC, HNRNPD, HNRNPDL, HNRNPF, HNRNPH1, HNRNPH2, HNRNPH3, HNRNPK, HNRNPL, HNRNPLL, HNRNPM, HNRNPR, HNRNPU, HNRNPUL1, HNRNPUL2, HOXA10, HOXA5, HOXB9, HP1BP3, HPRT1, HRNR, HSD17B10, HSD17B11, HSD17B12, HSDL2, HSP90AA1, HSP90AB1, HSP90B1, HSPA1A, HSPA5, HSPA8, HSPA9, HSPB1, HSPD1, HSPE1, HSPG2, HSPH1, HTATSF1, HUWE1, HYOU1, IARS1, IARS2, IDE, IDH1, IDH2, IDH3B, IGF2BP1, IGF2BP2, IGF2BP3, IGFN1, IGLL5, IK, IL1RN, IL36G, ILF2, ILF3, IMMT, IMP3, IMPA1, IMPA2, IMPDH2, INCENP, INTS1, INTS3, IPO5, IPO7, IQGAP1, IQGAP3, IRAK1, IRS4, ISOC1, ISY1, ISYNA1, ITIH4, IVL, IWS1, JUN, JUP, KAT7, KDM2A, KDM2B, KDM5B, KHDRBS1, KHDRBS3, KHSRP, KIF18B, KIF22, KIF23, KIF2A, KIF4A, KIN, KITLG, KNOP1, KPLCE, KPNA1, KPNA2, KPNA6, KPNB1, KPRP, KRI1, KRR1, KRT1, KRT10, KRT13, KRT14, KRT16, KRT17, KRT2, KRT23, KRT3, KRT33A, KRT4, KRT5, KRT6A, KRT6B, KRT6C, KRT71, KRT77, KRT78, KRT80, KRT84, KRT9, L3MBTL2, L3MBTL3, LAMA2, LAMTOR3, LARP1, LARP4, LARS1, LASP1, LBR, LCP1, LDHA, LDHB, LEO1, LETM1, LGALS1, LGALS3, LGALS7, LIG3, LLPH, LMNA, LMNB1, LMNB2, LOC102724594, LPCAT1, LPGAT1, LRPPRC, LRRC59, LSM14B, LTF, LTV1, LUC7L, LUC7L2, LUC7L3, LUM, LYAR, LYPLA1, MACF1, MACROH2A1, MACROH2A2, MAD1L1, MAD2L1, MAD2L2, MAGED2, MAGOHB, MAGT1, MAIP1, MAP1B, MAP2, MAP4, MAP7D1, MARCKSL1, MAT2A, MATR3, MAX, MAZ, MCAT, MCCC2, MCM2, MCM3, MCM4, MCM5, MCM6, MCM7, MCRS1, MCTS1, MCU, MDC1, MDH1, MDH2, MDN1, MECOM, MECP2, MEN1, METAP2, METTL13, METTL15, MFAP1, MFGE8, MGA, MGST2, MKI67, MKKS, MKRN2, MLH3, MLLT1, MOGS, MPC2, MPHOSPH10, MPHOSPH6, MRE11, MRFAP1, MRPL15, MRPL16, MRPL19, MRPL24, MRPL28, MRPL37, MRPL39, MRPL4, MRPL50, MRPS10, MRPS11, MRPS14, MRPS15, MRPS16, MRPS18B, MRPS2, MRPS21, MRPS22, MRPS23, MRPS24, MRPS25, MRPS26, MRPS27, MRPS28, MRPS31, MRPS34, MRPS35, MRPS5, MRPS7, MRPS9, MRTO4, MSH2, MSH3, MSH6, MSI1, MT-CO2, MTA1, MTA2, MTAP, MTF2, MTFP1, MTFR1, MTFR1L, MTHFD1, MTHFD1L, MTPN, MTREX, MUCL1, MYBBP1A, MYEF2, MYH14, MYH9, MYL12B, MYL6, MYLK, MYO1B, MYO1C, NAA50, NACA, NACC1, NAGK, NAP1L1, NAP1L4, NAT10, NCAPD3, NCAPG2, NCBP1, NCBP3, NCCRP1, NCLN, NDUFA10, NDUFA13, NDUFA5, NDUFA6, NDUFA8, NDUFAB1, NDUFAF4, NDUFB10, NDUFB4, NDUFS1, NDUFS2, NDUFS3, NDUFS8, NDUFV1, NDUFV2, NEK4, NFS1, NIFK, NIPBL, NIPSNAP1, NKAP, NKRF, NLE1, NLRX1, NME1, NME3, NOC2L, NOC3L, NOC4L, NOL11, NOL6, NOLC1, NOM1, NOMO2, NONO, NOP14, NOP16, NOP2, NOP53, NOP56, NOP58, NOP9, NPEPPS, NPM1, NPM3, NR2C2, NR2F1, NR2F2, NSA2, NSMCE4A, NSUN2, NSUN5, NT5C3A, NT5DC2, NTHL1, NTPCR, NUCKS1, NUCLEOLIN, NUDC, NUDT21, NUMA1, NUP107, NUP133, NUP155, NUP160, NUP205, NUP210, NUP85, NUP93, NUP98, NVL, OBI1, OBSL1, OGN, OLA1, OPA1, ORC3, ORC4, ORC5, OS9, OSCAR, OXA1L, P4HB, PA2G4, PAF1, PAFAH1B1, PARK7, PARN, PARP1, PATZ1, PAXBP1, PBRM1, PCBP1, PCBP2, PCGF2, PCGF3, PCID2, PCK2, PCMT1, PCNA, PDCD11, PDCD6, PDHB, PDIA2, PDIA3, PDIA6, PDLIM1, PDS5A, PDS5B, PEBP1, PELO, PELP1, PES1, PFDN2, PFKP, PFN1, PFN2, PGAM4, PGAM5, PGK1, PGM2, PGRMC1, PHB1, PHB2, PHC1, PHC2, PHC3, PHF14, PHF5A, PHF6, PHF8, PHGDH, PIGK, PIGR, PIN1, PISD, PJA2, PKM, PKN1, PKP1, PKP3, PLD3, PLEC, PLEKHA6, PLK1, PLRG1, PLS3, PMP2, PNISR, PNKD, PNN, PNO1, PNP, PNPLA6, POF1B, POGZ, POLDIP2, POLDIP3, POLE3, POLK, POLR1A, POLR2A, POLR2B, POLR2C, POLR2E, POLR2H, POLR2I, POLR2L, POLRMT, POM121C, POP1, POTEI, PPA1, PPA2, PPARD, PPHLN1, PPIA, PPIB, PPIE, PPIG, PPIH, PPIL1, PPIL3, PPIL4, PPL, PPM1G, PPP1CA, PPP1CB, PPP1CC, PPP1R9A, PPP2R1A, PPP2R1B, PPP2R2A, PPP6C, PPP6R1, PPP6R3, PQBP1, PRC1, PRDM10, PRDX1, PRDX2, PRDX3, PRDX4, PRDX5, PRDX6, PRELP, PRKDC, PRMT5, PRORP, PRP4K, PRPF19, PRPF3, PRPF31, PRPF38A, PRPF4, PRPF40A, PRPF6, PRPF8, PRPS1, PRSS1, PRSS2, PRXL2A, PSAT1, PSIP1, PSMA2, PSMA4, PSMA5, PSMA6, PSMA7, PSMB1, PSMB2, PSMB3, PSMB5, PSMB6, PSMC2, PSMC3, PSMC6, PSMD14, PSMD2, PSMD9, PSME1, PTBP1, PTCD3, PTGR1, PTMA, PTPMT1, PTPN21, PUF60, PWP2, PWWP2A, PYCR1, PYCR2, QDPR, QKI, QPCT, QPCTL, QSOX1, RAB14, RAB15, RAB2A, RAB5C, RAB7A, RACK1, RAD18, RAD21, RAD23B, RAD50, RALY, RAN, RANBP1, RANBP2, RANBP9, RANGAP1, RARS2, RBBP4, RBBP6, RBBP7, RBFOX2, RBKS, RBM10, RBM12B, RBM14, RBM15, RBM15B, RBM17, RBM22, RBM25, RBM28, RBM34, RBM39, RBM4, RBM4B, RBM5, RBM8A, RBMS3, RBMX, RBMX2, RBMXL1, RBMXL2, RBPJ, RCC1, RCC2, RCN1, RCN2, RCOR1, RCOR3, RDX, RECQL, REXO2, RFC1, RFC2, RFC3, RFC4, RFC5, RFT1, RIF1, RING1, RIOX2, RMDN3, RMND5A, RNASE7, RNF138, RNF2, RNH1, RNPS1, RO60, ROCK1, RP9, RPA1, RPF2, RPL10, RPL10A, RPL11, RPL12, RPL13, RPL13A, RPL14, RPL15, RPL17, RPL18, RPL18A, RPL19, RPL21, RPL22, RPL23, RPL23A, RPL24, RPL26, RPL26L1, RPL27, RPL27A, RPL28, RPL29, RPL3, RPL31, RPL32, RPL34, RPL35, RPL35A, RPL36, RPL36AL, RPL37A, RPL38, RPL4, RPL5, RPL6, RPL7, RPL7A, RPL7L1, RPL8, RPL9, RPLP0, RPLP1, RPLP2, RPN1, RPN2, RPRD1A, RPRD1B, RPS10, RPS11, RPS12, RPS13, RPS14, RPS15, RPS15A, RPS16, RPS17, RPS18, RPS19, RPS19BP1, RPS2, RPS20, RPS21, RPS23, RPS24, RPS25, RPS27, RPS27L, RPS28, RPS3, RPS3A, RPS4X, RPS5, RPS6, RPS7, RPS8, RPS9, RPSA, RRBP1, RRM1, RRP1, RRP12, RRP1B, RRP36, RRP7A, RRP8, RRP9, RRS1, RSF1, RSL1D1, RSU1, RTCB, RUVBL1, RUVBL2, S100A10, S100A11, S100A14, S100A16, S100A7, S100A8, S100A9, SAFB, SAFB2, SAMD1, SAMHD1, SAP18, SARNP, SARS2, SART1, SART3, SBDS, SBSN, SCAF1, SCAF11, SCD, SCFD1, SCMH1, SCML2, SCO2, SCRIB, SDAD1, SDE2, SDF2L1, SDF4, SEC22B, SEC31A, SEC61A1, SEC61A2, SEC61B, SEC63, SELENBP1, SEPHS1, SEPTIN7, SEPTIN9, SERBP1, SERPINA12, SERPINB12, SERPINB13, SERPINB2, SERPINB3, SERPINB4, SERPINB5, SERPINC1, SERPINH1, SERPINI2, SET, SETD1A, SETDB1, SF1, SF3A1, SF3A3, SF3B1, SF3B2, SF3B3, SF3B5, SF3B6, SFMBT1, SFMBT2, SFN, SFPQ, SFSWAP, SFXN1, SFXN2, SFXN4, SH3BGRL3, SIN3A, SKIC8, SKP1, SLC16A1, SLC1A5, SLC25A1, SLC25A10, SLC25A11, SLC25A12, SLC25A13, SLC25A17, SLC25A19, SLC25A21, SLC25A22, SLC25A3, SLC25A4, SLC25A40, SLC25A5, SLC25A6, SLC2A1, SLC3A2, SLIRP, SLTM, SLU7, SLX9, SMAD9, SMARCA1, SMARCA4, SMARCA5, SMARCB1, SMARCC1, SMARCE1, SMC1A, SMC2, SMC3, SMC4, SMC6, SMN1, SMNDC1, SMPD4, SMU1, SNAP47, SNIP1, SNRNP200, SNRNP40, SNRNP70, SNRPA1, SNRPB, SNRPD1, SNRPD2, SNRPD3, SNRPE, SNRPF, SNU13, SNW1, SOD1, SOD3, SON, SP3, SPC24, SPCS2, SPCS3, SPEN, SPIN2B, SPNS1, SPOUT1, SPTAN1, SPTLC1, SQSTM1, SRBD1, SRCAP, SREK1, SRP9, SRPRA, SRPRB, SRRM1, SRRM2, SRRT, SRSF1, SRSF10, SRSF11, SRSF2, SRSF3, SRSF4, SRSF5, SRSF6, SRSF7, SRSF8, SRSF9, SRY, SSB, SSBP1, SSR1, SSR3, SSRP1, STAG1, STAG2, STAU1, STK38, STOML2, STRAP, STRBP, STT3A, STX5, SUB1, SUCLA2, SUCLG1, SUCLG2, SUGP2, SULT2B1, SUMO1, SUMO3, SUN2, SUPT16H, SUPT5H, SUPT6H, SURF1, SURF6, SUZ12, SYMPK, SYNCRIP, SYNJ2BP, TAF6L, TAGLN, TAGLN2, TARBP1, TARBP2, TARDBP, TARS2, TASOR, TBCA, TBCK, TBL2, TBL3, TC2N, TCEAL4, TCOF1, TCP1, TDRKH, TECPR1, TECR, TELO2, TERF2, TERF2IP, TF, TFB2M, TFIP11, TGM1, TGM3, TGM5, THOC1, THOC2, THOC3, THOC6, THOC7, THRAP3, TIMM13, TIMM23, TIMM29, TIMM44, TIMM50, TIMMDC1, TKT, TLN1, TMA16, TMCO1, TMED10, TMEM109, TMEM126B, TMEM177, TMEM263, TMEM33, TMEM40, TMEM41B, TMEM70, TMPO, TNPO1, TOE1, TOLLIP, TOMM20, TOMM22, TONSL, TOP1, TOP2A, TOP2B, TOR1AIP1, TOR1AIP2, TP53, TP53BP1, TPD52L2, TPI1, TPM3, TPR, TPT1, TPX2, TRA2A, TRA2B, TRAP1, TREX2, TRIM21, TRIM24, TRIM26, TRIM27, TRIM28, TRIM29, TRIP12, TRIP13, TRMT10C, TRMT1L, TRRAP, TSR1, TTF2, TTN, TUBA1A, TUBA1C, TUBA4A, TUBB, TUBB2A, TUBB4A, TUBB4B, TUBB6, TUBG1, TUBGCP2, TUFM, TXN, TXN2, TXNL1, TYMP, U2AF2, U2SURP, UAP1, UBC, UBE2L3, UBE2N, UBE2O, UBE2V1, UBE3C, UBR5, UBTF, UCK2, UFC1, UFM1, UHRF1, UMPS, UNC45A, UQCR10, UQCRC2, URB1, USP30, USP39, USP48, USP5, USP7, USP9X, UTP14A, UTP18, UTP20, UTP25, UTP3, UTP4, UTP6, VAPA, VBP1, VCAN, VCL, VCP, VDAC2, VDAC3, VIM, VIRMA, VPS26A, VPS29, VPS4A, VRK1, VWA8, WAPL, WARS1, WBP11, WDFY1, WDR11, WDR12, WDR18, WDR26, WDR3, WDR36, WDR43, WDR5, WDR6, WDR75, WDR76, WTAP, XAB2, XPC, XPO1, XRCC1, XRCC5, XRCC6, XRN2, YARS1, YBEY, YBX1, YBX3, YLPM1, YME1L1, YOD1, YTHDC1, YTHDF2, YWHAB, YWHAE, YWHAG, YWHAH, YWHAQ, YWHAZ, YY1, ZBTB10, ZBTB11, ZBTB33, ZBTB9, ZC3H11A, ZC3H14, ZC3H18, ZC3H4, ZC3HAV1, ZCCHC10, ZCCHC17, ZCCHC8, ZFP91, ZFR, ZG16B, ZKSCAN8, ZMYM2, ZMYM3, ZMYM4, ZNF148, ZNF207, ZNF280C, ZNF281, ZNF324, ZNF326, ZNF346, ZNF384, ZNF428, ZNF512, ZNF579, ZNF629, ZNF638, ZNF687, ZNF689, ZNF768, ZRANB2
Column: 41586_2022_4598_MOESM4_ESM.xlsx-CBX4-IP-MS-Gene
Caption: The results of mass spectrometry identification of proteins that co-purify with Flag–PHC2 and Flag–CBX4

Paper: PMC8986528 (part 7 of 7)
